Source: Rummagene, which extracts columns of genes from supplementary tables. Genes are given as human symbols even where the study used another organism, and not in the table's order.

Genes (22): CEBPB, STAT3, ZBTB7A, JUNB, NFYB, FLI1, KLF6, MXI1, NFKB1, BHLHE40, NR3C1, IKZF1, FOSL2, ETS1, NFKB2, TFDP1, MAFF, RUNX3, NFIL3, JUND, MYBL2, DRGX
Column: Table1.xlsx-Supplementary_table_01-TF

Paper: PMC12515886
